Gene lists read by software from the paper's tables and supplementary files (Rummagene). Names were converted to human gene symbols, whatever the organism studied; row order is not kept.

Genes (21): TP53, DNAH2, XIRP2, SPEG, FZD10, ARMC3, PIK3R1, SCN9A, ACSM2B, MOCS3, ARHGEF16, PKHD1L1, EGFR, IDH1, CDH9, ATRX, TRRAP, SLC4A1, VPS8, AMER3, RYR2
Column: ijms-23-05978.nxml--Gene
Caption: 2B (ACSM2B), was significantly associated with a lower SHPK mRNA expression (Figure 2C and **Table 2**)  Gene with mutational status significantly associated with SHPK mRNA expression levelPKHD1L1FZD10IDH1ARMC3SCN9AATRXACSM2BPIK3R1TP53EGFRRYR2MOCS3FAM123CSLC4A1CDH9DNAH2SPEGTRRAPMLL2XIRP2ARHGEF16VPS8

Paper: PMC9180619
